Paper: PMC10349994 (part 7 of 7)
Source: Rummagene, which extracts columns of genes from supplementary tables. Genes are given as human symbols even where the study used another organism, and not in the table's order.

Column: media-10.xlsx-T21_CAIFNvsCtrl-GeneID
Caption: exon skipping events in T21 cells (vs. D21) under basal conditions (Fig 5A, B; **Figure 5 – source data 1**)
Genes (285): ERC1, CYP2D6, MYO3B, SKA3, CPS1, GRAP, TNXB, ATG13, ZNF773, NBN, BTBD19, CLN6, EXO5, SH3TC1, DNA2, CCDC134, LRRC75B, SAXO4, SMPD4, JAG2, DNHD1, TM7SF3, PLCH2, AKT2, DCUN1D4, DHODH, NUDT7, GPR160, RAB5B, SLC9A5, CYBC1, ZNF320, TCF3, UTP4, RMDN1, FER, CAMTA1, ZBTB7B, CFAP70, CWF19L1, C1orf54, PARPBP, NDUFS8, R3HCC1L, FKBP1B, TPM4, IFT80, TVP23C-CDRT4, MCTP2, TMEM182, AK2, TRNAU1AP, TRIM26, ZNF600, TMEM14B, UBL7, EBPL, TPGS2, RPS3, ZNF814, METAP1, COA1, CYSLTR2, TRAPPC12, BCL2L11, ROBO3, SNRPN, TASOR2, CR1, ITPRID2, UROS, IRAG2, MRPL9, ZNF565, SPIN1, ANKAR, MROH8, CNOT2, BRAP, LRRFIP2, CD72, APOBEC3G, PBRM1, HYKK, ZNF429, METTL27, ZSCAN12, SEPTIN2, SMC4, ZEB1, SFXN2, CHD6, DGKA, PKIB, UBE3A, OMA1, DTX2, RINL, ETFA, GOLT1B, HNRNPDL, HELZ2, TRIM36, RPE, RASA4B, GPHN, NDUFAF6, MASTL, AK4, EEF1D, MYL6, KCNN4, NPL, TOM1L2, PTP4A2, CEP57L1, PPP1R12B, ST7, AKNA, RNF216, XIAP, METTL8, FAM78A, C6orf52, WARS1, NPLOC4, NAP1L1, GLDC, KATNA1, ABCA10, VDR, ANKRD24, LGALS9B, NAPB, ZNF7, ZSCAN20, RCCD1, ADAMTS6, FAM193B, NCOA7, TRIM27, TSGA10, BCORL1, CAPN12, PLGLB1, DNAH8, PRKAR1A, TOX2, FBL, ZBTB21, HDGFL3, TFDP2, CCT8, TBC1D15, G6PC3, KCNN1, ZDHHC11, KIAA1217, ZNF195, ILKAP, GIGYF2, CENPK, PTPN2, PCNX1, MRPS2, U2AF1, EIF2B4, DAG1, HARS2, XNDC1N, ACTB, SIPA1L1, TBC1D5, PSME3IP1, CUL1, ZNF841, SORBS1, ANKRD36B, GALNT3, TEX9, HPS5, LTN1, ZNF493, DTX3, METTL3, ST7L, UBE2I, OGG1, ZNF226, SEPTIN11, ARFGAP2, CAPS2, RSRC2, DMAC2, PRR13, FAM229B, ULK4, ZIK1, ASAH2B, AKAP3, NR1H3, GLYATL2, STARD3NL, DENND10, NELFA, KANTR, FNTB, CLHC1, ZNF254, SMARCA2, ELMOD3, GMFG, SIGLEC6, FANCA, METTL15, ABHD12, POLK, ZNF285, PLEKHG7, TBCEL, TRIM16, DRAM1, CD44, GNG2, SIRAL2, POFUT2, RHBDD1, ICAM5, RDH11, MDH1B, MEF2C, CTSS, FKBP7, FAM169A, DOCK8, KDM2A, FAM90A1, TMCC1, DAP3, LTBP3, MRPL43, MLH1, SEMA4F, ZNF133, ADPGK, BORA, AURKA, PABIR3, RPS6KA3, MRNIP, POLDIP2, USP10, JMJD8, KCNAB3, MBP, RTKN, ZNF146, ORMDL3, SPG11, CPM, STK33, LRRC40, DENND1A, ATG7, TVP23C, UNC119, HMOX2, RNASET2, TAOK3, PSMD3, PHYKPL, XPO6, ENTPD6, HMGN1, PABPC1L, HLA-DQA1, CTSC, CCDC91, ZNF383, FLYWCH1, SEMA4A, LIPT1, PARP12, EPHB4, TMEM254

Column: media-10.xlsx-T21_CAIFNvsCtrl-geneSymbol
Caption: exon skipping events in T21 cells (vs. D21) under basal conditions (Fig 5A, B; **Figure 5 – source data 1**)
Genes (282): METTL27, DNHD1, RSRC2, NAPB, ETFA, RPS3, NPL, SMPD4, EPHB4, UBE3A, GRAP, LGALS9B, CD72, G6PC3, SKA3, SNRPN, MROH8, RCCD1, ADPGK, ZDHHC11, HLA-DQA1, PKIB, SH3TC1, USP10, HMOX2, KATNA1, GOLT1B, UBE2I, UTP4, TVP23C-CDRT4, TM7SF3, FLYWCH1, DNA2, DHODH, GALNT3, METTL3, HARS2, KIAA1217, POLK, HELZ2, EIF2B4, CPS1, AK4, ZNF429, BCL2L11, FAM229B, ZNF195, ST7, MRPL43, TRAPPC12, LTBP3, SPIN1, COA1, ZNF254, DENND10, TMCC1, RPE, CR1, ITPRID2, FAM193B, RAB5B, CYP2D6, MRPL9, AKT2, HNRNPDL, ZNF146, PHYKPL, ABCA10, LRRFIP2, TBC1D15, DNAH8, EEF1D, ZNF565, ZNF600, ROBO3, PABIR3, C6orf52, FKBP7, GLDC, PABPC1L, ZSCAN12, CEP57L1, ZNF133, TASOR2, RMDN1, TEX9, ERC1, CNOT2, ZNF320, METTL15, EBPL, RDH11, PLEKHG7, MBP, PBRM1, SMARCA2, R3HCC1L, TFDP2, CD44, METTL8, LTN1, TBCEL, IRAG2, IFT80, SORBS1, SIRAL2, CAPS2, ARFGAP2, XPO6, FBL, DCUN1D4, RTKN, UNC119, BCORL1, TRIM36, TRIM26, BTBD19, AKNA, CFAP70, SFXN2, ZNF7, ANKAR, PTP4A2, HMGN1, ZNF841, PPP1R12B, CCT8, RASA4B, OGG1, CLN6, ZIK1, PSME3IP1, DAG1, FAM169A, KDM2A, ZBTB7B, STARD3NL, KANTR, TBC1D5, DTX3, ENTPD6, MDH1B, LRRC75B, NR1H3, TPGS2, CPM, TAOK3, ZNF285, ASAH2B, ZNF493, HDGFL3, ILKAP, CENPK, RNF216, OMA1, ATG7, SIPA1L1, UROS, MYO3B, PLCH2, TMEM182, STK33, CCDC91, ZSCAN20, MRPS2, C1orf54, POLDIP2, CAPN12, CUL1, PRKAR1A, CLHC1, ZEB1, NELFA, NPLOC4, HPS5, NAP1L1, MCTP2, MLH1, HYKK, TCF3, METAP1, NDUFAF6, ICAM5, DTX2, RPS6KA3, SPG11, MASTL, AK2, GMFG, CTSS, DGKA, SAXO4, ACTB, NBN, CTSC, PSMD3, ANKRD24, BRAP, PARP12, PLGLB1, KCNN1, CWF19L1, RINL, FER, ZNF383, MRNIP, ZNF226, TRIM27, TRNAU1AP, WARS1, BORA, JAG2, FAM78A, KCNAB3, U2AF1, TMEM254, TVP23C, MYL6, CAMTA1, ANKRD36B, GLYATL2, SEMA4A, CHD6, GIGYF2, ADAMTS6, CYBC1, SIGLEC6, FKBP1B, GNG2, TMEM14B, DAP3, VDR, TNXB, ZNF773, SMC4, AURKA, JMJD8, GPR160, EXO5, FANCA, ZNF814, ZBTB21, ABHD12, DRAM1, FNTB, MEF2C, SEMA4F, DENND1A, TPM4, CYSLTR2, PCNX1, NCOA7, POFUT2, UBL7, RNASET2, NUDT7, PARPBP, XIAP, ST7L, SLC9A5, ELMOD3, NDUFS8, DMAC2, GPHN, TOX2, TOM1L2, LIPT1, RHBDD1, KCNN4, CCDC134, LRRC40, ATG13, ULK4, TRIM16, APOBEC3G, AKAP3, PTPN2, FAM90A1, DOCK8, PRR13, TSGA10, ORMDL3

Column: media-3.xlsx-D21_raw_values-Unnamed_9; media-3.xlsx-D21_raw_values-Cytokine; media-3.xlsx-T21_raw_values-Unnamed_9
Caption: after 24h treatment; measurements for all cytokines in both replicates can be found in **Figure 1 – source data 3**
Genes (58): CCL5, CXCL10, TFF3, CXCL8, RBP4, CSF1, IL5, ICAM1, IL3, IL27, IL33, IL2, GDF15, CXCL5, CXCL9, CSF2, IL15, C5, IL11, IL24, CCL2, CCL7, TNFSF13B, IGFBP2, SHBG, FGF19, IL4, IL17A, IL1B, IL22, FGF7, TNFRSF8, PECAM1, BSG, HGF, CXCL12, IL31, HAVCR2, IL32, IL6, CD14, CSF3, IL34, LIF, EGF, BDNF, VEGFA, CCL17, IL13, IL16, CXCL1, VCAM1, MIF, MMP9, PF4, IGFBP3, IL19, IL10
